Paper: PMC10290959
Source: Rummagene, which extracts columns of genes from supplementary tables. Genes are given as human symbols even where the study used another organism, and not in the table's order.

Column: 42255_2023_817_MOESM5_ESM.xlsx-ext_data_fig_4-Unnamed_9
Genes (85): COX7B, TAP2, RILP, CYP4F11, PLVAP, GPR183, ARL1, SYAP1, TENT5B, CD36, TINAG, SLC4A4, CDA, RAVER2, CACNB1, PCOLCE, BACH2, PRKCD, KARS1, RAP1GDS1, TPSAB1, OGDHL, SP140, CHKA, GDA, TBL2, USP13, THSD4, ETNPPL, ELK3, PARP11, HLF, RHOJ, LVRN, RPL27, ADSL, GFI1, IGLL1, CYB5D1, KCNJ15, ASPNAT, CERS4, SEPHS2, SLC2A3, TENM3, PIP4K2C, PDE4B, SLC6A6, GPT, CFAP36, GPCPD1, ATP6AP1, FPGS, H2BC8, SP5, MVB12B, GALNT14, HECW2, SLC29A4, SERPINE1, ALG2, GLB1L, TMEM176A, MS4A2, SLC6A8, SCARF2, STK17A, SYNDIG1, CD38, PFKFB3, LRRC75B, AGMAT, HHLA2, PDIA5, PIK3CG, ARG2, LRRC32, TSPAN17, HINT2, ZDHHC11, SLC25A10, TRNP1, GGT1, SLC6A13, IDO1
